Paper: PMC5157159
Gene lists read by software from the paper's tables and supplementary files (Rummagene). Names were converted to human gene symbols, whatever the organism studied; row order is not kept.

Column: v1.xml-Table_1-Protein
Genes (13): EPHA3 CHEK1 STK17B MAP2K7 ROR2 FES MAP3K7 MAPK4 MAP2K3 CLK4 PRKG2 PRKCI PAK5
